Gene lists read by software from the paper's tables and supplementary files (Rummagene). Names were converted to human gene symbols, whatever the organism studied; row order is not kept.

Genes (2224): A2ML1 AAAS AARS1 AASS ABAT ABCA2 ABCC8 ABCC9 ABCD4 ABL1 ACADM ACADS ACADSB ACADVL ACAN ACBD5 ACD ACE ACER3 ACO2 ACOX1 ACP5 ACSF3 ACSL4 ACTA1 ACTA2 ACTB ACTG1 ACTG2 ACTL6B ACVR1 ACVR2B ADA ADA2 ADAMTS10 ADAMTS17 ADAMTS2 ADAMTS3 ADAMTSL2 ADAMTSL4 ADAR ADARB1 ADAT3 ADCK1 ADD3 ADGRG1 ADGRG6 ADGRV1 ADH5 ADI1 ADK ADNP ADSL AEBP1 AFF2 AFF3 AFF4 AFG2A AGA AGL AGO2 AGPAT2 AGPS AGRN AGT AGTPBP1 AGTR1 AHCY AHDC1 AHI1 AHSG AIFM1 AIMP1 AIMP2 AIP AIPL1 AKT1 AKT3 ALDH18A1 ALDH3A2 ALDH6A1 ALDH7A1 ALG1 ALG11 ALG12 ALG13 ALG14 ALG2 ALG3 ALG8 ALG9 ALKBH8 ALMS1 ALPL ALS2 ALX1 ALX3 ALX4 AMACR AMER1 AMMECR1 AMPD2 ANAPC1 ANK1 ANK3 ANKH ANKLE2 ANKRD11 ANKRD17 ANO5 ANTXR1 ANTXR2 AP1S2 AP2M1 AP3B1 AP3B2 AP3D1 AP4B1 AP4E1 AP4M1 AP4S1 APC APC2 ARAP3 ARCN1 ARF1 ARFGAP3 ARFGEF2 ARHGAP31 ARHGEF2 ARHGEF9 ARID1A ARID1B ARID2 ARL13B ARL3 ARL6 ARMC9 ARNT2 ARSB ARSL ARV1 ARX ASH1L ASNS ASPA ASPH ASPM ASPNAT ASXL1 ASXL2 ASXL3 ATAD3A ATG7 ATIC ATM ATP5F1A ATP6AP2 ATP6V0A2 ATP6V1A ATP6V1B2 ATP6V1E1 ATP7A ATPAF2 ATR ATRX ATXN10 AUH AUTS2 AXIN1 AXIN2 B3GALNT2 B3GALT6 B3GAT3 B3GLCT B4GALT1 B4GALT7 B4GAT1 B9D1 B9D2 BANF1 BBS1 BBS10 BBS12 BBS2 BBS4 BBS5 BBS7 BBS9 BCAP31 BCL11A BCL11B BCOR BCORL1 BCR BGN BHLHA9 BICD2 BICRA BIN1 BLM BLNK BLTP1 BMP1 BMP15 BMP2 BMP4 BMPER BMPR1A BMPR1B BMS1 BNC1 BNC2 BPNT2 BPTF BRAF BRAT1 BRCA1 BRCA2 BRF1 BRIP1 BRPF1 BRWD3 BSCL2 BTK BUB1 BUB1B C12orf57 C1R C1S C2CD3 C2orf69 CA2 CACNA1A CACNA1B CACNA1E CACNA1G CACNG2 CAMK2A CAMK2B CAMK2G CAMTA1 CANT1 CAPN15 CARS1 CARS2 CASK CASR CAV1 CAVIN1 CBL CC2D1A CC2D2A CCBE1 CCDC22 CCDC28B CCDC32 CCDC39 CCDC40 CCDC47 CCDC8 CCDC88A CCN6 CCND2 CCNK CCNO CCNQ CD19 CD247 CD79A CD79B CD81 CD96 CDC42 CDC45 CDC6 CDC73 CDCA7 CDH1 CDH11 CDH15 CDH2 CDH23 CDH3 CDK10 CDK13 CDK19 CDK5 CDK5RAP2 CDK6 CDK8 CDKL5 CDKN1C CDON CDT1 CELF2 CENPE CENPF CENPT CEP104 CEP120 CEP135 CEP152 CEP164 CEP290 CEP41 CEP55 CEP57 CEP63 CEP85L CERT1 CFAP298 CFAP300 CFAP410 CFI CFL2 CFTR CHAMP1 CHAT CHD1 CHD2 CHD3 CHD4 CHD5 CHD7 CHD8 CHKB CHMP1A CHN1 CHRNA1 CHRNA7 CHRND CHRNE CHRNG CHST14 CHST3 CHSY1 CHUK CIC CIITA CILK1 CIT CITED2 CKAP2L CLCF1 CLCN4 CLCN5 CLCN7 CLIC2 CLP1 CLPB CLPP CLRN1 CLTC CNKSR2 CNNM2 CNOT1 CNOT2 CNOT3 CNOT7 CNP CNTN1 CNTNAP1 CNTNAP2 COASY COG1 COG2 COG4 COG5 COG6 COG7 COG8 COL10A1 COL11A1 COL11A2 COL12A1 COL13A1 COL18A1 COL1A1 COL1A2 COL2A1 COL3A1 COL4A1 COL5A1 COL5A2 COL6A1 COL6A2 COL6A3 COL9A1 COL9A2 COL9A3 COLEC10 COLEC11 COLQ COMP COMT COPB1 COPB2 COQ9 COX15 COX4I1 COX4I2 COX5A COX7B COX8A CPAP CPE CPLANE1 CPLX1 CPT2 CR2 CRADD CRB1 CRBN CREB3L1 CREBBP CRELD1 CRIPT CRLF1 CRPPA CRTAP CRX CSF1R CSGALNACT1 CSNK2A1 CSNK2B CSPP1 CTBP1 CTC1 CTCF CTDP1 CTLA4 CTNNA1 CTNNA2 CTNNB1 CTNS CTSA CTSC CTSD CTSK CTU2 CUL3 CUL4B CUL7 CUX1 CWC27 CWF19L1 CXCR4 CYB5A CYB5R3 CYBA CYBB CYBC1 CYFIP2 CYP26B1 CYP26C1 CYP27B1 CYP2R1 D2HGDH DACT1 DAG1 DALRD3 DCC DCHS1 DCPS DCX DDB1 DDB2 DDR2 DDX11 DDX3X DDX59 DDX6 DEAF1 DEGS1 DENND5A DGCR2 DGCR6 DGCR8 DGUOK DHCR24 DHCR7 DHDDS DHFR DHODH DHRS3 DHTKD1 DHX30 DHX37 DIAPH1 DICER1 DIS3L2 DISC1 DKC1 DLAT DLD DLG1 DLG3 DLL1 DLL3 DLL4 DLX3 DLX4 DLX5 DLX6 DMD DMP1 DMXL2 DNA2 DNAAF1 DNAAF11 DNAAF19 DNAAF2 DNAAF3 DNAAF4 DNAAF5 DNAAF6 DNAH1 DNAH11 DNAH5 DNAH9 DNAI1 DNAI2 DNAJB13 DNAJC21 DNAJC30 DNAL1 DNM1 DNM1L DNM2 DNMT3A DNMT3B DOCK3 DOCK6 DOCK8 DOK7 DOLK DOLPP1 DONSON DPAGT1 DPF2 DPH1 DPM1 DPM2 DPM3 DPP6 DPYD DPYS DPYSL5 DRC1 DRC2 DRC4 DSE DSPP DSTYK DUOX2 DUOXA2 DUSP6 DVL1 DVL3 DYM DYNC1H1 DYNC1I2 DYNC2H1 DYNC2I1 DYNC2I2 DYNC2LI1 DYNLT2B DYRK1A DZIP1L EBF3 EBP ECEL1 EDA EDAR EDARADD EDC3 EDEM3 EDN1 EDNRA EDNRB EED EEF1A2 EFEMP2 EFL1 EFNA4 EFNB1 EFTUD2 EGF EHMT1 EIF2AK2 EIF2AK3 EIF2B1 EIF2B2 EIF2B3 EIF2B4 EIF2B5 EIF2S3 EIF4A3 EIF5A ELAC2 ELANE ELN ELOVL4 EMC1 EMC10 EMG1 EML1 EN1 ENPP1 ENTPD1 EOGT EP300 EPB41 EPB41L1 EPG5 EPRS1 ERBB3 ERCC1 ERCC2 ERCC3 ERCC4 ERCC5 ERCC6 ERCC6L2 ERCC8 ERF ERGIC1 ERMARD ESCO2 ESR1 ESS2 ETF1 ETFA ETFB ETFDH EVC EVC2 EXOC2 EXOC6B EXOC7 EXOC8 EXOSC1 EXOSC3 EXOSC9 EXT1 EXT2 EXTL3 EYA1 EZH2 FAM111A FAM149B1 FAM20C FAM50A FANCA FANCB FANCC FANCD2 FANCE FANCF FANCG FANCI FANCL FANCM FAR1 FARS2 FARSA FARSB FAT4 FBLIM1 FBLN1 FBLN5 FBN1 FBN2 FBXL3 FBXL4 FBXO11 FBXO31 FBXW11 FBXW4 FCGR2A FCGR3A FDFT1 FDXR FERMT1 FERMT3 FERRY3 FGD1 FGF10 FGF12 FGF13 FGF16 FGF23 FGF3 FGF4 FGF8 FGF9 FGFR1 FGFR2 FGFR3 FGFRL1 FH FHL1 FIBP FIG4 FKBP10 FKRP FKTN FLCN FLI1 FLNA FLNB FLT4 FLVCR2 FMN1 FMN2 FMR1 FN1 FOXC1 FOXE1 FOXE3 FOXF1 FOXG1 FOXH1 FOXJ1 FOXP1 FOXRED1 FRAS1 FREM1 FREM2 FRMD4A FRMPD4 FRRS1L FSHR FTO FTSJ1 FUCA1 FUS FUT8 FUZ FZD2 FZD4 G6PC3 GABBR2 GABRA2 GABRA5 GABRB2 GABRD GABRG2 GAD1 GALC GALK1 GALNS GALNT2 GALNT3 GAS2L2 GATA1 GATA4 GATA5 GATA6 GATAD2B GBA1 GCDH GCK GDF1 GDF11 GDF3 GDF5 GDF6 GDI1 GEMIN4 GFAP GFM1 GFM2 GFPT1 GHR GINS1 GINS2 GJA1 GJA5 GJA8 GJB3 GJB4 GJB6 GK GLB1 GLDN GLE1 GLI1 GLI2 GLI3 GLIS2 GLIS3 GLS GLYCTK GMNN GMPPA GMPPB GNAI3 GNAO1 GNAQ GNAS GNB2 GNE GNPAT GNPNAT1 GNPTAB GNPTG GNS GORAB GOT2 GP1BB GPC3 GPC4 GPC6 GPR101 GPSM2 GPT2 GPX4 GREM1 GRHL3 GRIA2 GRIA3 GRIA4 GRIK2 GRIN1 GRIN2A GRIN2B GRIN2D GRIP1 GRM7 GSC GTF2E2 GTF2H5 GTPBP2 GUCY2D GUSB GYPC GZF1 H1-4 HAAO HACE1 HAO1 HBA1 HBA2 HBB HCCS HCFC1 HCN1 HDAC4 HDAC5 HDAC6 HDAC8 HELLS HEPACAM HEPHL1 HERC1 HERC2 HES7 HESX1 HEXB HGSNAT HHAT HIVEP2 HK1 HMGA2 HMGB3 HMGCL HNF1B HNMT HNRNPA1 HNRNPA2B1 HNRNPH2 HNRNPK HNRNPU HOXA11 HOXA13 HOXB1 HOXD11 HOXD13 HPDL HPGD HRAS HS2ST1 HS6ST2 HSD17B10 HSD17B4 HSPA9 HSPD1 HSPG2 HTRA2 HTT HUWE1 HYDIN HYLS1 HYOU1 IARS1 IARS2 IBA57 ICOS IDH1 IDH2 IDS IDUA IER3IP1 IFIH1 IFITM5 IFT122 IFT140 IFT172 IFT43 IFT52 IFT74 IFT80 IFT81 IFT88 IGBP1 IGF1 IGF1R IGF2 IGFALS IGLL1 IGSF3 IHH IKBKB IKBKG IL11RA IL17RA IL1RAPL1 IL1RN IL21R IL2RA IL2RB IL2RG IL6ST IMPDH1 INPP5E INPP5K INPPL1 INS INSR INTS1 INTS8 INTU INVS IQCB1 IQSEC1 IQSEC2 IRF2BP2 IRF6 IRF8 IRX5 ISCA1 ITCH ITGA3 ITGA7 ITGA8 ITGB4 ITGB6 ITPA IVNS1ABP IYD JAG1 JAM2 JAM3 KANSL1 KARS1 KAT5 KAT6A KAT6B KAT8 KATNB1 KATNIP KBTBD13 KCNA1 KCNA2 KCNA4 KCNB1 KCNH1 KCNJ1 KCNJ11 KCNJ13 KCNJ2 KCNJ5 KCNJ6 KCNK4 KCNK9 KCNMA1 KCNN3 KCNQ1 KCNQ5 KCNT1 KCTD1 KCTD7 KDELR2 KDM1A KDM4B KDM5B KDM5C KDM6A KDM6B KDSR KIAA0586 KIAA0753 KIAA1217 KIDINS220 KIF11 KIF14 KIF1A KIF1C KIF22 KIF2A KIF5A KIF5C KIF7 KIFBP KIT KL KLHL40 KLHL41 KLHL7 KLLN KMT2A KMT2B KMT2C KMT2D KMT2E KNL1 KNSTRN KPTN KRAS KRT14 KRT5 KYNU L1CAM L2HGDH LAGE3 LAMA2 LAMB1 LAMB2 LARGE1 LARP7 LARS1 LAS1L LBR LCA5 LDHD LEFTY2 LEMD2 LEMD3 LETM1 LFNG LGI4 LHX3 LHX4 LIAS LIFR LIG4 LINGO1 LINS1 LIPT2 LMAN2L LMBR1 LMNA LMNB1 LMNB2 LMOD3 LMX1B LONP1 LOX LOXL3 LPIN2 LRAT LRBA LRIT3 LRP2 LRP4 LRP5 LRP6 LRPPRC LRRC32 LRRC56 LRRC8A LSS LTBP1 LTBP2 LTBP3 LTBP4 LTC4S LYSET LZTR1 MAB21L1 MAB21L2 MACF1 MAD2L2 MADD MAF MAFB MAGEL2 MAGT1 MAMLD1 MAN1B1 MAN2B1 MAN2C1 MANBA MAP1B MAP2K1 MAP2K2 MAP3K20 MAP3K7 MAPK1 MAPK8IP3 MAPRE2 MASP1 MATN3 MBD5 MBOAT7 MBTPS1 MBTPS2 MCIDAS MCM4 MCM5 MCOLN1 MCPH1 MDH1 MDM4 MECP2 MED12 MED12L MED13 MED13L MED17 MED23 MED25 MED27 MEGF8 MEIS2 MEN1 MEOX1 MESD MESP1 MESP2 METTL23 METTL5 MFAP5 MFF MFSD2A MGAT2 MGME1 MGP MIA3 MICOS13 MICU1 MID1 MID2 MINPP1 MIPEP MITF MKKS MKRN3 MKS1 MLC1 MLXIPL MMACHC MMP13 MMP14 MMP2 MMP21 MMP23B MMP9 MN1 MNX1 MOCS1 MOCS2 MOGS MORC2 MPC1 MPDU1 MPDZ MPL MPLKIP MRAS MRE11 MRPS22 MRPS25 MRPS28 MRPS34 MS4A1 MSL3 MSMO1 MSTO1 MSX1 MSX2 MT-ND1 MT-ND2 MTAP MTFMT MTHFR MTHFS MTM1 MTMR14 MTOR MTRR MTX2 MUSK MVK MYBPC1 MYCN MYF5 MYH11 MYH3 MYH7 MYH8 MYL11 MYL2 MYLK MYMK MYO18B MYO1H MYO7A MYO9A MYOD1 MYORG MYPN MYSM1 MYT1L NAA10 NACC1 NADK2 NAGLU NAGS NALCN NANS NARS1 NARS2 NBAS NBEA NBN NCAPD2 NCAPD3 NCAPG2 NCAPH NCF1 NCF2 NCF4 NDE1 NDN NDP NDST1 NDUFA1 NDUFA11 NDUFA6 NDUFA8 NDUFAF1 NDUFAF2 NDUFAF3 NDUFAF4 NDUFAF5 NDUFAF8 NDUFB10 NDUFB11 NDUFB3 NDUFB9 NDUFC2 NDUFS1 NDUFS2 NDUFS3 NDUFS4 NDUFS6 NDUFS7 NDUFS8 NDUFV1 NDUFV2 NEB NECAP1 NECTIN1 NEDD4L NEK1 NEK10 NEK8 NEK9 NELL1 NEU1 NEUROD2 NEXMIF NF1 NFASC NFIA NFIB NFIX NFKB1 NFKB2 NFKBIA NGF NGLY1 NHEJ1 NHP2 NHS NIN NIPBL NKX2-1 NKX2-5 NKX2-6 NKX3-2 NLGN4X NLRP3 NME8 NMNAT1 NODAL NOG NONO NOP10 NOTCH1 NOTCH2 NOTCH3 NOVA2 NPAP1 NPHP1 NPHP3 NPHP4 NPM1 NPPC NPR2 NPR3 NR5A1 NRAS NSD1 NSD2 NSDHL NSF NSMCE2 NSMCE3 NSUN2 NTNG2 NTRK1 NTRK2 NUBPL NUP107 NUP133 NUP188 NUP214 NUP37 NUP88 NUS1 NXN OAT OBSL1 OCA2 OCLN OCRL ODAD1 ODAD2 ODAD3 ODAD4 ODC1 OFD1 OGT OPHN1 ORC1 ORC4 ORC6 OSGEP OSTM1 OTUD5 OTUD6B OTX2 P3H1 P4HB P4HTM PACS1 PACS2 PAFAH1B1 PAH PAK1 PAK3 PALB2 PAM16 PAPPA2 PAPSS2 PARN PARS2 PAX1 PAX3 PAX6 PAX7 PAX8 PCARE PCDH12 PCDH15 PCGF2 PCLO PCNA PCNT PCYT1A PDE2A PDE3A PDE4D PDE6D PDGFA PDGFB PDGFRB PDHA1 PDHB PDHX PDILT PDSS1 PDX1 PEPD PET100 PEX1 PEX10 PEX11B PEX12 PEX13 PEX14 PEX16 PEX19 PEX2 PEX26 PEX3 PEX5 PEX6 PEX7 PFN1 PGAP1 PGAP2 PGAP3 PGM1 PGM3 PHACTR1 PHC1 PHEX PHF21A PHF6 PHF8 PHGDH PHIP PHOSPHO2 PI4KA PIBF1 PIEZO1 PIEZO2 PIGA PIGB PIGC PIGF PIGG PIGH PIGL PIGN PIGO PIGP PIGQ PIGS PIGT PIGU PIGV PIGW PIGY PIK3C2A PIK3CA PIK3CD PIK3R1 PIK3R2 PIN1 PIR PISD PITX1 PITX2 PJA1 PKD2 PKDCC PKHD1 PLA2G6 PLAA PLAG1 PLCB1 PLCB3 PLCB4 PLEC PLEKHG2 PLEKHM1 PLG PLK4 PLOD1 PLOD2 PLOD3 PLP1 PLPBP PLS3 PMM2 PMPCA PMPCB PNKD PNKP PNP PNPLA6 PNPO POC1A POGZ POLA1 POLD1 POLE POLG POLR1A POLR1B POLR1C POLR1D POLR2A POLR3A POLR3GL POLR3K POMGNT1 POMGNT2 POMK POMT1 POMT2 POP1 POR PORCN POU1F1 PPARG PPIB PPP1CB PPP1R12A PPP1R15B PPP1R21 PPP2CA PPP2R1A PPP2R5D PPP3CA PPT1 PQBP1 PRDM16 PRDX1 PREPL PRKACA PRKACB PRKAR1A PRKCD PRKD1 PRKDC PRKG1 PRKG2 PRMT7 PROP1 PRPS1 PRRT2 PRRX1 PRSS12 PRUNE1 PSAP PSAT1 PSMB4 PSMB8 PSMB9 PSMC2 PSMC3 PSMC3IP PSMC5 PSMD12 PSPH PTCH1 PTCH2 PTCHD1 PTDSS1 PTEN PTF1A PTH1R PTH2R PTHLH PTPN11 PTPN22 PTPN23 PTPRD PTPRQ PTRH2 PTS PUF60 PURA PUS1 PUS3 PUS7 PYCR1 PYCR2 PYROXD1 QARS1 QDPR QRICH1 RAB11B RAB18 RAB23 RAB33B RAB39B RAB3GAP1 RAB3GAP2 RAC1 RAC2 RAC3 RAD21 RAD50 RAD51 RAD51C RAF1 RAG1 RAG2 RAI1 RALGAPA1 RAPSN RARB RARS1 RARS2 RASAL2 RASGRP2 RB1 RBBP8 RBM10 RBM28 RBM8A RBPJ RD3 RDH11 RDH12 RECQL4 RELN REN RERE RETREG1 RFT1 RFWD3 RFX5 RFXANK RFXAP RHOA RHOBTB2 RIC1 RINT1 RIPK4 RIPPLY2 RIT1 RLIM RMP64 RNASEH2A RNASEH2B RNASEH2C RNASET2 RNF113A RNF125 RNF13 RNF168 RNF2 RNF216 RNPC3 ROR2 RP9 RPE65 RPGR RPGRIP1 RPGRIP1L RPL10 RPL11 RPL13 RPL15 RPL18 RPL26 RPL27 RPL35 RPL35A RPL5 RPS10 RPS15A RPS17 RPS19 RPS23 RPS24 RPS26 RPS27 RPS28 RPS29 RPS6KA3 RPS7 RRAS2 RRP7A RSPH1 RSPH3 RSPH4A RSPH9 RSPO2 RSPRY1 RSRC1 RTEL1 RTTN RUNX2 RUSC2 RXYLT1 RYR1 SALL1 SALL4 SAMD9L SAMHD1 SARS1 SASS6 SATB1 SATB2 SBDS SBF1 SC5D SCARF2 SCN1A SCN1B SCN2A SCN3A SCN4A SCN8A SCN9A SCNN1A SCNN1B SCNN1G SCUBE3 SCYL2 SDCCAG8 SDHA SDHAF1 SDHB SDHC SDHD SEC23A SEC23B SEC24D SEC31A SELENOI SELENON SEM1 SEMA3E SEPSECS SERAC1 SERPINF1 SERPINH1 SET SETBP1 SETD1A SETD1B SETD2 SETD5 SF3B4 SFRP4 SGMS2 SGPL1 SGSH SH3BP2 SH3KBP1 SH3PXD2B SHANK3 SHC4 SHH SHMT2 SHOC2 SHOX SHPK SHROOM4 SIGMAR1 SIK1 SIK3 SIL1 SIN3A SIX1 SIX2 SIX3 SIX5 SIX6 SKI SKIC3 SLC10A7 SLC12A2 SLC12A5 SLC12A6 SLC13A5 SLC16A2 SLC17A5 SLC18A2 SLC18A3 SLC1A2 SLC1A4 SLC20A2 SLC25A1 SLC25A19 SLC25A20 SLC25A22 SLC25A24 SLC26A2 SLC26A4 SLC29A3 SLC2A1 SLC2A10 SLC30A10 SLC34A1 SLC34A3 SLC35A1 SLC35A2 SLC35A3 SLC35C1 SLC35D1 SLC39A13 SLC39A14 SLC39A8 SLC3A1 SLC3A2 SLC45A1 SLC5A5 SLC5A6 SLC5A7 SLC6A1 SLC6A17 SLC6A8 SLC6A9 SLC9A6 SLC9A7 SLCO2A1 SLCO5A1 SLX4 SMAD2 SMAD3 SMAD4 SMAD6 SMARCA2 SMARCA4 SMARCAL1 SMARCB1 SMARCC2 SMARCD1 SMARCE1 SMC1A SMC3 SMCHD1 SMG8 SMG9 SMO SMOC1 SMPD1 SMPD4 SMS SMURF1 SNAI1 SNAI2 SNAP25 SNAP29 SNIP1 SNRPB SNRPN SNX10 SNX14 SON SOS1 SOS2 SOST SOX10 SOX11 SOX18 SOX2 SOX3 SOX4 SOX5 SOX6 SOX9 SP110 SP7 SPAG1 SPARC SPART SPATA7 SPECC1L SPEF2 SPEG SPEN SPG11 SPINT2 SPOP SPR SPRED1 SPRTN SPRY1 SPRY4 SPTA1 SPTAN1 SPTB SPTBN1 SRCAP SRD5A3 SRP54 SRPX2 SRY SSR4 ST3GAL3 ST3GAL5 STAC3 STAG1 STAG2 STAMBP STAT3 STAT4 STAT5B STEEP1 STIL STK36 STRA6 STRADA STT3A STT3B STUB1 STXBP1 STXBP2 SUCLA2 SUCLG1 SUFU SULF1 SUMF1 SUZ12 SVBP SVIL SYN1 SYNGAP1 SYNJ1 SYP SYT1 SYT2 SZT2 TAB2 TAF1 TAF13 TAF2 TAF6 TAFAZZIN TALDO1 TANC2 TANGO2 TAP1 TAP2 TAPBP TAPT1 TARS1 TASP1 TAT TBC1D20 TBC1D23 TBC1D24 TBC1D2B TBC1D7 TBCD TBCE TBCK TBL1X TBL1XR1 TBX1 TBX15 TBX2 TBX22 TBX3 TBX4 TBX5 TBX6 TBXAS1 TCF12 TCF20 TCF3 TCF4 TCIRG1 TCOF1 TCTN1 TCTN2 TCTN3 TDP2 TECPR2 TECR TELO2 TENT5A TERT TET3 TFAP2A TFAP2B TG TGDS TGFB1 TGFB2 TGFB3 TGFBR1 TGFBR2 TGIF1 THOC2 THOC6 THPO THRA TICRR TIMMDC1 TINF2 TLK2 TMCO1 TMEM107 TMEM126B TMEM138 TMEM165 TMEM216 TMEM231 TMEM237 TMEM260 TMEM38B TMEM67 TMEM70 TMEM94 TMTC3 TMX2 TMX4 TNFRSF11A TNFRSF11B TNFRSF13B TNFRSF13C TNFSF11 TNIK TNNI2 TNNT3 TNRC6B TNXB TOE1 TOGARAM1 TONSL TOP3A TOPORS TOR1A TP53 TP53RK TP63 TPM2 TPM3 TPO TPP2 TPRKB TRAF7 TRAIP TRAK1 TRAPPC11 TRAPPC12 TRAPPC14 TRAPPC2 TRAPPC2L TRAPPC4 TRAPPC6B TRAPPC9 TREM2 TREX1 TRIM32 TRIM37 TRIM8 TRIO TRIP11 TRIP12 TRIP13 TRIP4 TRIT1 TRMT1 TRMT10A TRPS1 TRPV4 TRPV6 TRRAP TSC1 TSC2 TSEN15 TSEN2 TSEN34 TSEN54 TSHB TSHR TSPAN12 TSPAN7 TSR2 TTC12 TTC21B TTC5 TTC8 TTI2 TTN TUBA1A TUBB TUBB2B TUBB3 TUBB4A TUBG1 TUBGCP2 TUBGCP4 TUBGCP6 TUFM TULP1 TUSC3 TWIST1 TWIST2 TXN2 TXNL4A TYROBP UBA1 UBA2 UBA5 UBE2A UBE2T UBE3A UBE3B UBR1 UBR7 UBTF UFC1 UFM1 UFSP2 UGDH UGP2 UMOD UNC119 UNC80 UPB1 UPF3B UQCRC2 USB1 USH1C USH1G USH2A USP18 USP27X USP45 USP7 USP9X VAC14 VAMP1 VANGL2 VARS1 VARS2 VCP VDR VHL VIPAS39 VPS11 VPS13A VPS13B VPS13D VPS33A VPS33B VPS35L VPS37A VPS4A VPS51 VPS53 VSX1 WAC WAS WASF1 WASHC4 WASHC5 WBP11 WDFY3 WDPCP WDR19 WDR26 WDR35 WDR37 WDR4 WDR45B WDR62 WDR73 WDR81 WHRN WIPF1 WNK1 WNT1 WNT10B WNT3 WNT5A WNT7A WRAP53 WRN WT1 WWOX XPA XPC XPNPEP3 XPR1 XRCC2 XRCC4 XYLT1 XYLT2 YARS1 YARS2 YIF1B YIPF5 YME1L1 YWHAG YY1 ZBTB11 ZBTB16 ZBTB18 ZBTB20 ZBTB24 ZBTB42 ZC3H14 ZC4H2 ZDHHC9 ZEB2 ZFPM2 ZIC1 ZIC2 ZIC3 ZMIZ1 ZMPSTE24 ZMYND10 ZMYND11 ZNF142 ZNF148 ZNF292 ZNF335 ZNF341 ZNF408 ZNF423 ZNF462 ZNF469 ZNF699 ZNF711 ZNHIT3 ZPR1 ZSWIM6
Column: DataSheet1.XLSX-TableS1-Table_S1_Candidate_gene_list_for_craniosynostosis
Caption: Click here for additional data file

Genes (9): EFNB1 ERF FGFR1 FGFR2 FGFR3 POR TCF12 TGFBR2 TWIST1
Column: DataSheet1.XLSX-TableS2-Unnamed_5
Caption: Click here for additional data file

Genes (40): ACAN ADGRV1 AFF2 AMER1 ANKH APC ARID1B BCORL1 BRWD3 CDC45 CFTR CUL7 DIAPH1 DNAH11 DUOX2 EIF5A EVC EXT2 FAT4 FLNA H1-4 HUWE1 IL11RA LRBA LRP6 MKS1 NFIA NOTCH1 RAB3GAP2 RBM10 RIC1 SH3BP2 SHROOM4 SNRPB SOST SOX6 TBX22 TWIST1 ZIC1 ZNF462
Column: DataSheet1.XLSX-TableS3-Unnamed_6
Caption: Click here for additional data file

Paper: PMC9481236
